Gene lists read by software from the paper's tables and supplementary files (Rummagene). Names were converted to human gene symbols, whatever the organism studied; row order is not kept.

Genes (239): FAM131B CREB5 PARP9 TTC38 GZMH HYKK BEX1 RSAD2 PUDP TBX21 OAS3 DNAH6 IGF2BP3 COL17A1 OAS1 ALAS2 EIF1AX DES IFIT2 KDM6A ZNF683 SLC16A10 SIGLEC1 XAF1 KYNU SORCS2 RTP5 HCAR2 MYO6 ELANE CMPK2 LTBP4 RIGI PKN3 CNTNAP3 OR13A1 NINL ME3 FAM13A ASPNAT SLC1A7 XK FOSB SERPING1 ASPRV1 PCDH1 MXRA7 CEACAM6 NMUR1 DNAH10 ABCA13 RGS1 SCD5 CTSG SGCD TLCD3A SMPDL3A MAP7D2 LYPD2 LLGL2 LRRN3 CCNB3 SCUBE3 SLC22A3 CCDC71L EVC2 CERCAM NKG7 CCR9 NRXN2 JAKMIP1 ASCL2 AP3B2 LOC124904411 DACT1 GNB3 CRISP3 IFNG EPSTI1 L1CAM PLEKHF1 CLDND2 MATK RNASE3 TTC16 CNN1 P2RY14 SOX13 AZU1 DDX43 IFIT3 AR LCNL1 DEGS2 LAMP3 CARMIL3 AIM2 CD83 OSBP2 ENPP2 MMP23B MPO CFAP58 C19orf84 CCRL2 TOGARAM2 BEND4 ITPRIPL1 LHFPL2 TM4SF19 LYVE1 COL6A2 MB21D2 PALLD TSPEAR HERC5 MAP1A DEFA4 SLC34A1 CACNA2D2 DPPA4 EIF2S3 ERG PRDM5 CASP5 IFIT1 TRPV3 CCR1 KIF19 PLPPR3 STOX1 MOXD1 PDZD4 GATA6 GNLY PZP SLC4A1 CACHD1 LGR6 ZNF365 OAS2 KCP PPBP ANKRD22 CACNA1E TNFSF13B PODN ZNF608 ZFX TUBB4A PRR5 NLRC4 PRKX LIPN DSC2 AXIN2 ACOT4 SAMD9 TXLNG LCN2 ADGRG1 SAMSN1 HEPH TDRD9 NR4A3 ERBB2 ARHGAP29 CAMP FCRLB ADM FGFBP2 OASL SBK1 ACTN3 CIMAP2 TDRD12 GBP6 AGAP1 PLSCR1 LILRA5 B3GAT1 IFI44 PNPLA4 IFIT1B TUFT1 PTGDS LTF SPON2 ZRSR2 FOS CD274 AHRR ARHGAP8 COX6B2 IFIT5 H1-7 RGS9 CHST10 IFI44L NBEA CEACAM8 BFSP1 THBS1 XPNPEP2 SMTNL1 JUP PDCD1LG2 PTPRU SERINC2 NACAD FCRL6 RGPD2 HCAR3 TLR5 B3GNT5 ARVCF PDGFRB BPI HTRA3 PI16 ZNF600 RASGEF1B ARSD CCR8 TSPOAP1 FBN2 CRYBG2 RPS4X OPLAH HEY2 PDZK1IP1 VIT FEZ1 LAG3 C8G PDE4B ERCC6L TNFAIP6 ANGPTL1
Column: tables_bbae451.xlsx-S2_XJU_SBGs-geneid

Genes (244): ASPRV1 IFI44 VIT ITPRIPL1 ARSD TDRD9 NKG7 EPPK1 EIF2S3 IGF2BP3 PDGFRB LIPN ALAS2 CRISP3 GBP6 ADGRG1 CACHD1 GNB3 MXRA7 ZNF600 AGAP1 EIF1AX MATK CNTNAP3 NACAD TOGARAM2 HEPH SORCS2 PLSCR1 CERCAM BEX1 MOXD1 ZRSR2 TNFAIP6 RSAD2 STOX1 CCRL2 KYNU TTC38 SBK1 ZNF608 DACT1 LLGL2 ANKRD22 HYKK ARHGAP29 PRKX ZNF683 PDCD1LG2 LGR6 SLC16A10 DNAH6 IFIT1 ACOT4 P2RY14 TTC16 LHFPL2 C19orf84 MMP23B ASPNAT ZNF365 CREB5 MB21D2 PALLD AHRR ABCA13 TUFT1 MPO FAM131B CEACAM6 TXLNG GATA6 RNASE3 ARHGAP8 IFIT5 GNLY TLCD3A SAMSN1 AXIN2 CNN1 PDZK1IP1 FGFBP2 PCDH1 LCN2 IFIT1B SMTNL1 RIGI NRXN2 TM4SF19 LAG3 TNFSF13B AP3B2 CARMIL3 CAMP TRPV3 CTSG SLC1A7 JUP KIF19 CIMAP2 PRDM5 OSBP2 IFIT2 IFNG HEY2 LTF NMUR1 TSPOAP1 DNAH10 SAMD9 CCNB3 AZU1 KCP JAKMIP1 TLR5 HTRA3 OAS2 LYVE1 CFAP58 AIM2 DSC2 MARCKS LILRA5 FOSB CACNA2D2 OASL HERC5 TDRD12 SIGLEC1 PLPPR3 THBS1 ANGPTL1 ME3 MAP7D2 CD274 GZMH OR13A1 LTBP4 KDM6A L1CAM DEFA4 H1-7 B3GAT1 ENPP2 PAK6 LCNL1 CASP5 SOX13 LAMP3 FCRL6 DDX43 RPS4X PI16 PPBP HCAR3 OAS3 BPI PKN3 PARP9 DES XPNPEP2 CCR1 TUBB4A NR4A3 OAS1 XAF1 SLC22A3 CCR9 XK COL6A2 SLC34A1 PTPRU CMPK2 MACF1 SERINC2 SCD5 HCAR2 TSPEAR FOS TBX21 MYO6 PLEKHF1 ELANE SERPING1 RGS1 FCRLB SMPDL3A ERBB2 IFIT3 CLDND2 BFSP1 ERCC6L CACNA1E PNPLA4 C8G ARVCF IFI44L DGKK MAP1A PUDP LYPD2 SPON2 PDE4B PLA2G2C ZFX ADM FEZ1 ACTN3 NBEA NLRC4 COL17A1 B3GNT5 DEGS2 DPPA4 EPSTI1 PZP EVC2 SGCD ERG CD83 CRYBG2 CCDC71L PODN CCR8 FAM13A AR RGS9 OPLAH SLC4A1 PRR5 RGPD2 LRRN3 PTGDS ASCL2 NINL BEND4 CHST10 FBN2 PDZD4 H2BC9 CEACAM8 SCUBE3 RASGEF1B COX6B2
Column: tables_bbae451.xlsx-S2_XJU_SBGs-Symbol

Genes (113): ZSWIM5 ZNF608 PPP1R17 S100A9 LY96 PPL H2BC5 SOFU1 IER5 HAUS4 REM2 OSGIN1 TXN PRDM5 H4C8 PRKX BICDL2 DDIT3 OPRL1 HEPH S100A8 ADM TRPV5 LGR6 H2AC20 DNAJB9 QPCT AJAP1 OPLAH GADD45G MAP7D2 H2BC12 H3C4 TGM3 KDM6A LYVE1 CAMK2N1 TRIB1 HOXA5 ANXA3 JUNB IFRD1 PIP4P2 KREMEN1 KDM5C TGFA OSM CACNA2D2 KLHDC8B BMX BEST1 TUFT1 SPATA1 HECW2 CTSG PNPLA4 IER2 NFKBIA SMIM5 CA4 CACNA1E CSRNP1 EFCAB12 KCNJ15 ARSD KIAA0040 CPT1B LYPD2 RBKS RPS4X KLF1 AFDN G0S2 GPR160 NRCAM IFITM2 TBKBP1 F5 CDC6 AIM2 ZRSR2 SOCS3 PPP1R15A TK1 SLC25A34 ZFX CYSTM1 SIPA1L2 AGAP1 RILP ERCC6L BST1 H2BC4 TXLNG EIF1AX PUDP H1-4 BCL2A1 ME3 NT5DC4 BRI3 CEACAM6 GRIN2C BEND7 PADI2 CREB5 GSDME CEBPB IRAG1 PYCARD DUSP1 CHPF COL13A1
Column: tables_bbae451.xlsx-S3_EAS_SBGs-gene_id

Genes (115): PPP1R17 S100A9 IRAG1 ME3 H2BC5 AFDN HEPH ANXA3 TUFT1 CEACAM6 RILP H1-4 ZNF608 PUDP ERCC6L SPATA1 PPP1R15A EFCAB12 TXLNG JUNB AIM2 DNAJB9 H4C4 CPT1B SOCS3 CHPF HAUS4 OPLAH IER5 IFRD1 TRPV5 ADM IFITM2 NRCAM BEST1 KLF1 BICDL2 ZSWIM5 SMIM5 DDIT3 TGM3 PYCARD GRIN2C GSDME KDM6A BCL2A1 CREB5 KDM5C COL13A1 CACNA2D2 TBKBP1 NFKBIA BRI3 PNPLA4 H3C4 DUSP1 KIAA0040 CYSTM1 BEND7 G0S2 HOXA5 ZFX TRIB1 OSGIN1 NT5DC4 OSM H2BC12 PRDM5 SOFU1 H4C8 KREMEN1 CSRNP1 ZRSR2 CEBPB AGAP1 HECW2 LYPD2 TK1 PPL PRKX LGR6 CAMK2N1 CA4 AJAP1 LYVE1 GADD45G IGL IER2 CTSG CACNA1E ARSD EIF1AX TXN F5 TGFA SIGLEC5 QPCT KCNJ15 RBKS SIPA1L2 BMX BST1 PIP4P2 GPR160 PADI2 S100A8 KLHDC8B REM2 RPS4X LY96 SLC25A34 H2AC20 CDC6 OPRL1 MAP7D2
Column: tables_bbae451.xlsx-S3_EAS_SBGs-Symbol

Genes (162): B4GALNT4 NT5DC4 NETO1 TMEM253 GNA15 PUDP ARSD FMO1 TNNC2 PRSS33 CFB BCL2L15 TRIM9 XG DDX43 TARM1 SERPINA11 ZFX CNTNAP3 ZDHHC11B DEFA1B CCM2L EFNA1 MAP7D2 MS4A3 ACCS TXLNG KLHL14 PPEF1 CBARP PTGES COX6B2 ATP2A1 CFAP126 IFI44L THEM5 DNAAF11 TXNDC5 IGLON5 ATP6V1C2 GGT5 ISG15 RBP4 TLR10 OCLN USP18 LMOD3 FIGN GGTA1 NLRP7 SPTBN4 TMPRSS9 GPR35 MCAM SERPINC1 MYL11 CXCL2 XCR1 FZD9 SCML1 CYP3A4 ALOX15 IL9R MLNR PMEPA1 IL17RE CFAP58 ZNF254 ESPN RPS4X RNF212 CACNG8 FZD2 ANKRD28 ACTA1 CHIT1 DACT1 EVC2 DIPK2B TPM2 SLC7A11 CRLF2 OSBPL1A SUCNR1 ATP8B4 HERC5 LGALSL AKAP12 KDM6A IPO11 FBXO16 AMACR GALNT3 COXFA4L3 BEND2 MMEL1 SDC2 SCART1 SIGLEC1 MYBPC2 ACSS3 AJAP1 CYP2J2 BEND7 SNED1 DEFA3 PI3 CLIC6 SPAG6 CALB2 SHISAL1 ISY1 PNPLA4 TSHZ3 ADAM23 SMIM24 RIBC1 HEPH KLC3 NLRP2 ERCC6L MMP19 RSAD2 TCN1 ACKR3 IFI27 PPDPFL ASMT IFI44 ZNF547 CNR1 MAK ZNF93 ZNF486 CELSR3 TMEM45A ACTN3 MIXL1 MMP3 IFIT3 IFIT2 TMEM119 SELE C10orf105 FOSB DMKN CDHR2 SYNM VEPH1 OAS3 EFHC2 EIF1AX CSF3 DEFA4 B9D1 PLAAT5 SPESP1 AKR1B10 GAB4 DACT3 IFIT1 INSC
Column: tables_bbae451.xlsx-S4_EUR_SBGs-gene_id

Genes (164): IFI44 CALB2 ISY1 SUCNR1 XG PLAAT5 ACTN3 ZNF547 MMP3 CNR1 AMACR CFAP126 DNAAF11 FOSB ADAM23 SYNM ACTA1 ANKRD28 SPESP1 AJAP1 LGALSL PPDPFL ARSD NLRP7 MAP7D2 GNA15 IPO11 DDX43 KLHL14 SELE CELSR3 AKR1B10 COX6B2 VEPH1 CCM2L TNNC2 SNED1 COXFA4L3 EVC2 XCR1 SIGLEC1 SPAG6 PPEF1 EFHC2 TXNDC5 IFI27 TMPRSS9 ATP2A1 FBXO16 NLRP2 OAS3 RNF212 FZD9 MMEL1 ISG15 GGTA1 CNTNAP3 RPS4X TRIM9 GPR35 CDHR2 BCL2L15 HERC5 CBARP ACCS THEM5 DEFA1B IL17RE CLIC6 ACKR3 SMIM24 FMO1 LMOD3 CHIT1 CFAP58 MYL11 OCLN TMEM119 MS4A3 SERPINA11 TSHZ3 RIBC1 SLC30A4-AS1 ERCC6L CACNG8 DACT3 ACSS3 CXCL2 ATP8B4 ZNF229 GALNT3 DEFA3 CSF3 FZD2 MYBPC2 GGT5 SHISAL1 MIXL1 TCN1 IFIT3 MMP19 PUDP PNPLA4 TMEM45A SCML1 TLR10 C10orf105 PRSS33 KDM6A TXLNG EIF1AX GAB4 DEFA4 SPTBN4 HEPH ATP6V1C2 MLNR ZNF93 DACT1 TARM1 PI3 RBP4 IFIT1 PTGES ESPN ASMT AKAP12 FIGN ZNF254 IFI44L DIPK2B IGLON5 BEND7 DMKN KLC3 CYP3A4 ALOX15 RSAD2 BEND2 DGKK OSBPL1A ZDHHC11B NETO1 CYP2J2 SERPINC1 USP18 MAK CFB IL9R MCAM PMEPA1 ZNF486 ZFX B4GALNT4 INSC B9D1 SDC2 TMEM253 EFNA1 CRLF2 NT5DC4 SLC7A11 IFIT2 TPM2
Column: tables_bbae451.xlsx-S4_EUR_SBGs-Symbol

Genes (10): EIF1AX ERCC6L PNPLA4 ZFX MAP7D2 RPS4X ARSD HEPH KDM6A TXLNG
Column: tables_bbae451.xlsx-S5_overlap_SBGs-gene

Genes (39): SAXO2 DBNDD2 COL11A2 HYAL3 PRDM1 LPAR3 CEP78 ASCL2 ATP8B4 MTHFR NSL1 LDHC CSMD1 DNAH10 VCAN TAS1R3 TERT ITGA9 CEACAM6 OR56B4 MAP1LC3B KCNK13 COL5A2 AOAH ARHGEF10 CCDC88C VCAM1 KAT2B PRTN3 SRI SLC28A3 SGCB SERINC2 ADARB2 TEKT2 NRCAM SERPINB10 CRB2 ADAM12
Column: tables_bbae451.xlsx-S6_XJU_sbciseQTL-gene; tables_bbae451.xlsx-S6_XJU_sbciseQTL-Symbol

Paper: PMC11410377
